Gene lists read by software from the paper's tables and supplementary files (Rummagene). Names were converted to human gene symbols, whatever the organism studied; row order is not kept.

Genes (11): GPSM2, RHNO1, KIF2C, MELK, CNOT9, GALNT6, DTL, UBE2T, PBK, GPATCH2, PRC1
Column: 10038_2021_Article_962.nxml--Genes
Caption: a current advanced strategy using shRNA- or CRISPR/Cas9-based systems combined with next-generation sequencing analyses [3**1**]  Promising cancer-specific functional targets for breast cancer therapyMELKTOPKBIG3C12orf32DTLGALNT6GPATCH2GPSM2KIF2CPRC1RQCD1UBE2T

Paper: PMC8384626
